Source: Rummagene, which extracts columns of genes from supplementary tables. Genes are given as human symbols even where the study used another organism, and not in the table's order.

Genes (1448): AAAS, AAK1, ABAT, ABCA5, ABCB7, ABCC1, ABCC3, ABCD1, ABCG1, ABHD3, ABHD4, ABHD5, ABL2, ABRAXAS1, ABT1, ACAA2, ACAD10, ACADM, ACADVL, ACAP1, ACAT2, ACLY, ACP6, ACRBP, ACTR3, ACVR2A, ADAP1, ADAT2, ADCK5, ADCY3, ADGRE3, ADGRL1, ADIPOR1, ADO, ADORA2A, ADRB2, AEBP1, AFG3L2, AGAP9, AGO2, AGPAT1, AGPAT4, AGTPBP1, AIP, AK3, AK5, AKAP17A, AKAP8, AKAP8L, AKIRIN2, ALOX5AP, ALYREF, AMIGO1, AMY2B, ANKRD10, ANKRD27, ANKRD36, ANKRD36B, ANKRD36C, ANKRD40, ANKRD44, ANKRD55, ANKS1A, ANKZF1, AP2M1, APBA2, APBB1IP, APOBEC3C, APOBEC3D, APOBEC3G, APOBEC3H, APOL1, ARAP3, ARF6, ARGLU1, ARHGAP17, ARHGAP18, ARHGAP21, ARHGAP9, ARHGEF12, ARHGEF2, ARHGEF6, ARIH2, ARL15, ARL8A, ARMC10, ARPC1A, ARPC2, ARRB1, ARRDC4, ARRDC5, ASAP1, ASCC1, ASF1B, ASPH, ATAD5, ATF6, ATG16L1, ATG2B, ATG5, ATM, ATP10A, ATP13A3, ATP2A3, ATP2B4, ATP5F1B, ATP5PO, ATP6V0A1, ATP7A, ATP8B2, ATP9B, AUP1, B2M, B3GNT8, B4GALT1, B4GALT4, BACH2, BANF1, BATF3, BBLN, BBS2, BCAP29, BCAP31, BCL10, BCL2, BCL2A1, BCL3, BCL6, BCLAF1, BCOR, BCORL1, BHLHE40, BLNK, BNIP1, BPI, BRD9, BRF2, BRI3BP, BRK1, BRWD1, BTAF1, BTG1, BTG2, BYSL, C11orf71, C12orf76, C16orf54, C19orf47, C1orf162, C1orf35, C20orf96, C2orf68, C3AR1, C5, C5AR1, C5AR2, C5orf63, CA2, CA5B, CACNA1I, CALCOCO1, CALM1, CALML4, CAMK2G, CAMK4, CAMKK1, CANT1, CANX, CAP1, CAPN1, CAPZB, CASP10, CASP8, CASS4, CAT, CBFA2T3, CBLB, CCDC154, CCDC28B, CCDC57, CCDC6, CCM2, CCND3, CCNG2, CCNH, CCNL2, CCNT2, CCR1, CCR6, CCT5, CD180, CD19, CD22, CD244, CD40, CD47, CD72, CD79A, CD79B, CD82, CD83, CD99L2, CDADC1, CDC123, CDC42EP4, CDC42SE1, CDC73, CDK4, CDK5R1, CDK5RAP1, CDKL1, CDKN1A, CDKN1B, CDKN1C, CDKN2D, CDYL2, CEACAM4, CEBPB, CEBPD, CELF2, CEMIP2, CENATAC, CENPQ, CEP152, CEP170, CEP44, CEP57, CEP70, CES1, CES4A, CETN2, CHD4, CHD6, CHEK2, CHMP2A, CHMP4B, CHMP5, CHMP6, CIAO2B, CILK1, CIRBP, CISD3, CLASP1, CLCF1, CLEC12B, CLEC4C, CLEC4D, CLEC4E, CLIC1, CLIP4, CLPP, CLPTM1, CMTM6, CNN2, CNOT6L, CNOT7, CNPPD1, CNTRL, COA5, COA6, COG3, COMMD4, COMMD7, COMMD8, COPRS, COPS4, COQ6, COQ8A, COQ9, CORO1A, COX18, CPEB3, CPNE3, CPNE5, CPSF6, CPT1A, CR2, CRIM1, CRISPLD2, CRLF3, CRTC3, CRYGS, CSK, CSRNP1, CSTPP1, CTPS2, CTSF, CTSL, CUTC, CWC25, CWF19L1, CX3CR1, CXCR1, CXCR2, CXCR5, CXorf38, CYP2R1, CYSLTR1, CYSTM1, D2HGDH, DAD1, DAP3, DARS1, DCAF1, DCAF8, DCHS1, DCTN3, DDI2, DDIT4, DDT, DDX17, DDX42, DDX49, DENND5A, DENND6A, DEPDC5, DERL1, DGKD, DHCR24, DHODH, DHRS1, DHRS12, DHRS3, DHX34, DHX40, DIABLO, DIDO1, DIP2A, DMPK, DMTF1, DMTN, DMWD, DNAH1, DNAJA1, DNAJB1, DNAJC1, DNAJC15, DNAJC16, DNAJC17, DNAJC7, DNHD1, DOCK8, DOLPP1, DOP1B, DPEP2, DPH6, DPP3, DPY19L4, DRAP1, DROSHA, DTNBP1, DTWD1, DTX1, DUSP18, DUSP5, DUSP6, DUSP7, DUT, DXO, DYNC1I2, DYNC2I1, DYNC2I2, DYNLL1, DYRK1B, E2F2, ECH1, ECI2, EDRF1, EEF2K, EFNB1, EGLN1, EHD3, EHD4, EIF1B, EIF2B5, EIF2S3, ELAC1, ELAVL1, ELF2, ELOC, ELOVL1, EMC3, EMP3, ENDOD1, ENOPH1, ENOSF1, ENTPD4, ENTPD5, ENTPD6, EPB41, EPHX2, ERAL1, ERCC5, ERCC6L2, ERLIN1, ERMARD, ERMN, ERN1, ERP27, ERVK3-1, ETFDH, ETHE1, ETS1, ETS2, EXOSC2, EZH1, F8A1, FAAH2, FAF1, FAHD2A, FAM111A, FAM13A, FAM153A, FAM162A, FAM204A, FAM20C, FAM241A, FAM43A, FAM53C, FAM76A, FANCG, FARP2, FASLG, FASN, FBXO32, FBXO38, FBXW2, FCER2, FCRL5, FDFT1, FERMT3, FERRY3, FEZ2, FHIT, FHOD1, FIP1L1, FKBP4, FKBP5, FLI1, FLNB, FLT3, FNBP4, FOXK1, FOXO4, FOXP3, FPR1, FRAT1, FRAT2, FRS3, FXR2, FYN, GABPB1, GABPB2, GAL3ST4, GALK2, GALNT11, GALNT12, GAN, GAS6, GATA3, GBE1, GBP4, GDF11, GEMIN7, GET3, GGNBP2, GIMAP4, GIT1, GLRX3, GNAI3, GNAS, GNAZ, GNG10, GNPDA1, GNRH1, GOLGB1, GOLM1, GOLM2, GORASP1, GPA33, GPATCH2L, GPC2, GPN3, GPR132, GPR15, GPR155, GPR174, GPR18, GPR183, GPR68, GPR75, GRAP2, GRK5, GRK6, GSAP, GSK3A, GSKIP, GSR, GSTK1, GSTM2, GTF2B, GTF2F2, GTF2H4, GTF3C6, GTPBP2, GUF1, GZMA, H1-2, H2BC12, H3-3A, HADHA, HADHB, HAPLN3, HAUS6, HDAC1, HDAC5, HDGF, HEATR5B, HERC2, HEXIM1, HFE, HIF1AN, HIPK2, HIRIP3, HLA-DMA, HLA-DOB, HMBOX1, HMG20B, HMGB2, HMGCR, HMGCS1, HMOX1, HNRNPA1, HNRNPDL, HNRNPH1, HNRNPLL, HPCAL1, HPS4, HS3ST3B1, HSBP1, HSBP1L1, HSDL2, HSPA5, HSPBAP1, HVCN1, HYCC2, IARS1, ICAM1, ICE1, ID3, IDH2, IDI1, IER5, IFIT1, IFIT2, IFIT3, IFITM2, IFITM3, IFNAR1, IFNGR2, IFRD2, IGF1R, IKZF1, IL11RA, IL21R, IL2RA, IL2RG, IL6ST, IL7R, ILK, IMPA2, INAFM2, INKA2, INO80, INO80C, INPP5A, INPP5B, IP6K2, IPO11, IRAG2, IRAK2, IRAK3, IREB2, IRF1, IRF2, IRGQ, IRS2, ISG15, ISG20, ITGAE, ITK, ITM2C, ITPKC, ITPR1, ITPRID2, ITPRIP, JAGN1, JARID2, JAZF1, JMY, JUNB, JUND, KANTR, KAT8, KATNAL1, KDM2B, KHNYN, KIAA0319L, KIF1C, KIF3A, KIF3B, KIZ, KLF10, KLF12, KLF2, KLF4, KLF6, KLF9, KLHDC10, KLHL2, KMO, KMT5A, KNTC1, KYNU, L3MBTL1, LAMTOR3, LARP1, LAT2, LCLAT1, LCN10, LDLR, LDLRAP1, LEAP2, LENG1, LFNG, LIAS, LIG4, LILRA4, LIN52, LIX1L, LMBRD1, LMF1, LMNA, LMO2, LMO7, LMTK2, LONP2, LONRF1, LRCH3, LSM10, LSS, LTA, LTB, LUC7L2, LUC7L3, LYL1, LYN, LYSMD2, MAD1L1, MAD2L1BP, MAFB, MAGED1, MAN1A2, MAP2K1, MAP3K1, MAP3K10, MAP3K5, MAP7D1, MAPK1IP1L, MAPKAPK5, MAPRE1, MARCKS, MARCKSL1, MARK4, MAST3, MASTL, MAT2B, MBD4, MBLAC2, MBTD1, MCEMP1, MCM4, MCM7, MCU, MCUB, MCUR1, MDM2, MDN1, MECP2, MED20, MED28, MED9, MEGF6, MEGF9, METTL18, MFGE8, MICALL1, MID1IP1, MID2, MIDN, MIEN1, MLC1, MLF2, MLLT11, MLXIP, MMP25, MOB1A, MOB3A, MOB3B, MOB3C, MORC2, MORN3, MOSPD3, MPLKIP, MPO, MPV17, MRFAP1, MRM3, MRNIP, MRPL27, MRPL32, MRPL42, MRRF, MS4A14, MSL3, MSRB1, MTA1, MTHFD1L, MTIF2, MTIF3, MTM1, MTMR14, MTMR3, MTR, MTRR, MTX3, MUL1, MYADM, MYH3, MYL9, MYO19, MYO1C, MYOF, N4BP1, N4BP2, NAA16, NAA25, NAT9, NBPF3, NCEH1, NCF1, NCF4, NCK1, NCOR2, NDEL1, NDFIP1, NDRG3, NDST2, NDUFB3, NEDD8, NEDD9, NEK3, NEK6, NEK8, NELFE, NELL2, NFE2, NFE2L3, NFKB2, NFKBID, NFKBIE, NFRKB, NFXL1, NGRN, NHLRC3, NIBAN2, NIBAN3, NID1, NINJ1, NINJ2, NIPA2, NIT2, NKTR, NLGN2, NLRP3, NMRK1, NOL9, NONO, NOP10, NOP56, NOTCH1, NPTXR, NR1D2, NR2C2, NRBF2, NRBP1, NRROS, NSDHL, NSG1, NTHL1, NUMA1, NUP214, NXPE3, NXT2, OBSCN, OCRL, ODF2, ODF2L, OGT, OPN3, ORMDL1, OSBP, OSER1, OSGIN2, OSM, OST4, OSTC, OSTF1, OSTM1, OTUD1, OTUD3, OVGP1, OXNAD1, P2RX1, P2RY10, P2RY14, P4HA1, PABPC1, PABPC4, PACS1, PACSIN1, PACSIN2, PAK2, PAN3, PARD6A, PARN, PARP1, PARP8, PARVB, PATL2, PAX5, PBX4, PCBP1, PCGF6, PCIF1, PCMTD2, PCNX2, PCYOX1L, PDE3B, PDIA5, PDK4, PDLIM1, PDLIM7, PEBP1, PER1, PER2, PFDN6, PFKFB2, PFKP, PFN1, PGK1, PGM1, PGM2, PGS1, PHC1, PHC2, PHC3, PHF5A, PHKA2, PIAS2, PICK1, PIEZO1, PIGF, PIGL, PIGX, PIK3C2B, PIK3CB, PIK3CD, PIK3CG, PIK3IP1, PIK3R5, PIM2, PIN4, PITPNM1, PJA2, PKIG, PKN1, PLAGL2, PLCG2, PLCL2, PLEK, PLEKHG1, PLEKHM3, PLEKHO2, PLIN2, PMAIP1, PMF1, PNMA3, PNN, PNP, PNPLA4, PNPO, POFUT1, POLE4, POLG2, POLR1H, POLR2K, POLR3GL, POMT1, POP5, POU2F2, PPARGC1B, PPIE, PPP1CA, PPP1R15A, PPP1R3B, PPP1R3F, PPP1R8, PPP3CA, PPP3R1, PPP6R1, PRDM1, PRDM10, PRDM8, PRDX5, PRKCA, PRKCI, PRKCQ, PRMT2, PRMT2IP, PROK2, PRPF19, PRPF3, PRPF8, PRPSAP2, PRR5L, PRRC1, PSD4, PSMB3, PSMC4, PSMD4, PSME3IP1, PTAR1, PTCD2, PTEN, PTGR3, PTGS1, PTK2, PTPN6, PTPRJ, PTTG1IP, PURB, PXYLP1, QTGAL, RAB11B, RAB11FIP1, RAB1B, RAB27B, RAB2A, RAB37, RAB5IF, RAB6A, RABEP2, RABIF, RAC2, RAI1, RALBP1, RALGPS1, RAP1GAP2, RARA, RARG, RASA1, RASA2, RASAL3, RASGRF2, RASGRP3, RASSF3, RBCK1, RBFA, RBIS, RBM22, RBM28, RBM3, RBM43, RBMS1, RBX1, RC3H1, RELL1, RELT, RESF1, REV1, RFX3, RFX5, RGL2, RGS19, RGS3, RHOBTB2, RHOC, RHOG, RIDA, RIMS3, RIPOR1, RMC1, RMDN2, RMP64, RNASEK, RNF10, RNF115, RNF141, RNF144B, RNF149, RNF157, RNF19B, RNF216, RNF44, RO60, RORA, RPA2, RPAIN, RPAP2, RPGR, RPL11, RPL15, RPP30, RPS26, RPS6KA2, RRAGD, RRP12, RRP8, RSU1, RUBCNL, RUVBL2, RWDD2A, RXYLT1, S100A11, S1PR1, SAFB2, SAMM50, SAP30, SASH3, SATB1, SAYSD1, SCAPER, SCCPDH, SCD, SCLY, SCML1, SCML4, SCP2, SDCBP, SDE2, SEC11C, SEC22C, SEC31A, SECISBP2, SELENOI, SELP, SEMA4D, SERINC5, SERPINB9, SERPINF1, SERTAD1, SESN1, SETD1B, SETDB2, SF3B2, SF3B6, SFI1, SFMBT1, SFXN2, SGK1, SGMS2, SGPP1, SGSM3, SH2B2, SH2D3A, SH2D3C, SH3BGRL3, SH3BP1, SH3BP5, SH3KBP1, SH3TC1, SH3YL1, SHKBP1, SHPRH, SIAH2, SIGLEC10, SIGLEC5, SIPA1L3, SIRT7, SKAP2, SKP2, SLA, SLAMF8, SLBP, SLC16A13, SLC16A3, SLC18B1, SLC19A1, SLC1A5, SLC25A20, SLC25A25, SLC25A26, SLC25A37, SLC25A45, SLC29A1, SLC2A3, SLC2A6, SLC30A9, SLC35B4, SLC35C1, SLC35E2B, SLC35E3, SLC36A4, SLC37A1, SLC38A1, SLC39A3, SLC39A8, SLC45A4, SLC48A1, SLC49A4, SLC50A1, SLC61A1, SLC7A5, SLC9A9, SLC9B2, SLFN12L, SLFN5, SLTM, SLU7, SMAD4, SMAP2, SMCHD1, SMIM12, SMIM15, SMOX, SMPD2, SNED1, SNN, SNRNP25, SNRPB2, SNTB2, SNX20, SNX22, SNX3, SNX8, SNX9, SOCS3, SORL1, SOX4, SPG7, SPIDR, SPIN3, SPN, SPPL3, SPTY2D1, SQLE, SQSTM1, SRC, SREBF1, SRF, SRGN, SRI, SRRM1, SRSF11, SSBP2, SSBP3, SSBP4, SSH1, SSH2, ST14, ST3GAL5, ST7, STARD9, STAT1, STAU2, STEAP4, STEEP1, STK16, STK32C, STK38, STK38L, STK39, STK40, STRADA, STUB1, STX11, STX3, SUN1, SUPT6H, SUPV3L1, SVBP, SVIL, SWAP70, SYAP1, SYNGR2, SYS1, SYTL3, TAB1, TACO1, TAF1, TAF15, TAF4B, TAF8, TANGO2, TAOK3, TARBP1, TARS3, TASOR, TBC1D14, TBC1D8, TBC1D9, TEC, TEF, TEFM, TEKTIP1, TENM1, TENT4A, TENT4B, TENT5C, TESK2, TEX2, TFDP2, TFG, TGFB1, THAP1, THAP5, THBS1, THBS3, THEM4, THOC1, TIAM1, TICAM1, TIFA, TIGAR, TIMELESS, TIMM17B, TIMMDC1, TIMP1, TIPARP, TIPE1, TJP2, TLE1, TLN1, TLR10, TLR7, TM2D1, TM9SF1, TMBIM1, TMED10, TMEM11, TMEM131, TMEM134, TMEM135, TMEM154, TMEM156, TMEM170B, TMEM18, TMEM181, TMEM223, TMEM243, TMEM62, TMF1, TMSB4X, TMX3, TNF, TNFRSF10C, TNFRSF10D, TNFSF8, TNRC6B, TOB2, TOE1, TOLLIP, TOM1L2, TOMM6, TOP1, TOX, TP53RK, TPD52L2, TPM2, TPM3, TPM4, TPPP3, TRAF1, TRAPPC14, TRDMT1, TREM1, TRIB1, TRIM22, TRIM46, TRIM5, TRIM58, TRIM66, TRIM8, TRIP11, TRMT11, TRMT61B, TRPV2, TSC22D1, TSC22D2, TSG101, TSNARE1, TSPAN18, TSPAN33, TSPYL1, TTC12, TTC16, TTC17, TTC32, TTC39B, TTI2, TUBA1A, TUBA1B, TUBA1C, TUBB, TUBB4B, TUBGCP2, TUBGCP5, TUBGCP6, TXK, TXNDC16, TXNIP, TXNRD1, TYW2, U2AF2, UBAP2L, UBB, UBC, UBE2J1, UBE2M, UBE2Q1, UBL3, UBL5, UBN2, UBP1, UBR5, UBTF, UFL1, UGCG, ULK3, UNC119B, UNC13D, UNK, UPP1, UROS, USP15, USP3, USP4, USP40, USP48, USP53, UST, UTP3, VAMP4, VASP, VAV1, VAV2, VCL, VCPKMT, VIPR1, VKORC1L1, VMA21, VMAC, VNN1, VPREB3, VPS13B, VPS13D, VPS26A, VPS37B, VPS39, VPS52, VPS53, VWA8, WASHC2C, WASHC3, WBP1, WDR44, WDR45B, WDR75, WDR77, WDSUB1, WIPI1, XKR6, XPO1, YPEL1, YTHDF3, ZBED3, ZBED4, ZBTB16, ZBTB18, ZBTB21, ZBTB35, ZBTB37, ZBTB40, ZBTB7A, ZC3H7A, ZC3H8, ZC3HAV1, ZCCHC14, ZDHHC6, ZFC3H1, ZFP14, ZFP36L1, ZFP36L2, ZFPM1, ZFYVE21, ZHX1-C8orf76, ZKSCAN8, ZMYM4, ZMYM6, ZMYND19, ZNF121, ZNF200, ZNF230, ZNF236, ZNF26, ZNF263, ZNF274, ZNF337, ZNF341, ZNF37A, ZNF438, ZNF441, ZNF449, ZNF451, ZNF473, ZNF512B, ZNF550, ZNF592, ZNF606, ZNF609, ZNF621, ZNF623, ZNF629, ZNF699, ZNF701, ZNF703, ZNF706, ZNF8, ZNF805, ZNF83, ZNF846, ZNF875, ZNF891, ZSCAN12, ZSWIM3, ZXDC, ZZEF1
Column: NIHMS1670119-supplement-1670119_SourceExtDataFig1.xlsx-ED_Fig1b-DE-genes_fast_refed-Unnamed_1; NIHMS1670119-supplement-1670119_SourceDataFig1.xlsx-Fig1b-DE-genes_fast_refed-Unnamed_1
Caption: for FDR for each pathway represented by negative log 10 scale (x axis). Statistical **Source Data of Extended Data Fig. 1**

Paper: PMC7990708 (part 2 of 2)
